Paper: PMC8143227
Gene lists read by software from the paper's tables and supplementary files (Rummagene). Names were converted to human gene symbols, whatever the organism studied; row order is not kept.

Column: KEPI_16_1819662.nxml--Gene_symbol
Caption: revealed no associations at a strict FDR threshold of 5%; suggestive findings are noted (**Table 3**)  Top 10 CpG sites which have interaction between pack-years and sex and their main effects stratified by sexP valueGPR132ANKRD44C19orf60C7orf50EMP3MSRASTRADASMCO4
Genes (9): ANKRD44 CHLSN EMP3 GPR132 MSRA OCA2 REX1BD SMCO4 STRADA

Column: KEPI_A_1819662_SM3817.xlsx-Sheet1-Unnamed_1
Caption: Supplemental Material  Click here for additional data file
Genes (331): ABI2 ACAD9 ACTN4 ADGRG7 AGAP3 ALG6 ALK ALKBH3 AMDHD2 ANKRD11 ANKRD30B ANKRD50 ANXA4 AP1B1 AP2B1 APCDD1 ARHGAP18 ARID1A ARID1B ARRB2 ASZ1 ATF4 ATP5MC2 B3GAT2 B3GNT6 BCL2L10 BFSP2 BHLHA9 BNC1 BRD2 BSX C15orf40 CCDC13 CCDC177 CCK CCNP CCT7 CDH20 CDH23 CDK18 CDK6 CDO1 CEP112 CHMP6 CIT CLCN6 CLDND1 CLIC6 CLUH CLYBL COCH COL13A1 COL25A1 COL9A1 COMP COX6B2 COX7C CRAMP1 CRISP2 CSNK1D CSNK2A1 CTSZ CTTNBP2NL CUZD1 CYP2U1 DACH1 DBI DCHS2 DDAH2 DDO DDR2 DDX43 DGCR2 DLGAP2 DNAJC10 DNAJC21 DNAJC3 DNPH1 DPCD DPP9 DPPA5 DSC3 DTNB DZIP1L EGR2 EIF4A1 EIF4EBP1 ELOVL4 ELP6 EN2 ERC1 FAH FAM117B FAM24B FBXO33 FBXO47 FGF17 FGFR2 FIGNL1 FKBP1B FRMD8 GABPA GALE GALNT9 GATD3 GBE1 GJA3 GLI4 GNAL GOLGA8B GPANK1 GPBP1 GPN1 GPR6 GPX1 GRB2 GREB1L GRIN1 GRM8 GTF2A1L HAX1 HLA-DMB HLA-G HOXA13 HOXC11 HOXC4 HRAS HSPA2 IER3 IMPDH1 ISOC2 JADE1 JAK3 KCNAB2 KCNJ9 KCNQ1 KIF13A KIF25 KIF26A KLF1 KLHL40 KREMEN1 KRT77 LDLRAP1 LEMD2 LHX8 LRIF1 LYNX1 LYSMD4 MAP6D1 MARVELD1 MATN4 MB MDH1B MIER1 MIER2 MMP21 MPC1 MPPE1 MRPL42 MRPS34 MSH4 MTCL3 MTMR12 NARS1 NAT16 NDUFA13 NICN1 NKAPL NKD1 NLRP14 NLRP2 NOS3 NPBWR2 NPDC1 NPY NR3C1 NRXN1 NRXN2 NUP214 NUP58 NXNL1 OLFM1 OSCP1 OSER1 PAFAH1B2 PARD3B PCNX4 PEX10 PIAS2 PIWIL2 PLAGL1 PLXND1 PMAIP1 PPFIA1 PPFIA3 PPP1R3G PRDM4 PRDM8 PRDM9 PRIM2 PRKAB2 PRKCSH PROP1 PRR23A PRR4 PRRG4 PRRT4 PRSS22 PSPH PSRC1 PTCHD3 PTGDR PTPRN2 PXDNL R3HCC1L RAB12 RAB20 RAB23 RAB33B RAB40C RAB7A RANBP9 RBM39 RCBTB1 RECQL5 REXO1 RFPL2 RFTN1 RIOK3 RNASEH2B RNASEH2C RP1 RPL27A RPLP1 RPRD2 RPS6KC1 RPS7 RTKN2 RWDD2A RWDD2B SCIN SCRT1 SENP2 SFMBT2 SFTPC SH3BP2 SHANK3 SHISA3 SHISA7 SHLD2 SLC17A7 SLC35D3 SLC60A1 SLC6A18 SLC6A2 SLC6A6 SLC8A1 SLC9A2 SLC9B1 SMAD2 SMARCC2 SMIM24 SMPD3 SNTA1 SOCS6 SOD3 SOWAHA SOX18 SPACA1 SRP72 SSC5D SSMEM1 ST7L TBC1D15 TCF3 TCHH TCP11 TEAD4 TEX14 TFAP2A TMEM11 TMEM232 TMEM243 TMEM50B TNNI3 TOMM40 TOR2A TOX TRIB1 TRIM2 TRIM36 TRIM72 TRMT1L TSPAN2 TSPAN31 TTLL12 TUBGCP5 TXNDC11 UBAP2 UBTF UCHL3 UGDH UVSSA VAT1L VPS28 WDR27 WIF1 WRAP73 YEATS2 YME1L1 YOD1 YWHAQ ZC3H14 ZC3H4 ZDHHC5 ZFTRAF1 ZIK1 ZMYM2 ZNF28 ZNF281 ZNF311 ZNF396 ZNF648 ZNF69 ZNF75A ZNF77 ZNF837 ZNHIT3 ZPBP2 ZSWIM5

Column: KEPI_A_1819662_SM3909.docx-0-Symbol
Caption: Supplemental Material  Click here for additional data file
Genes (8): ANKRD44 CHLSN EMP3 GPR132 MSRA REX1BD SMCO4 STRADA

Column: KEPI_A_1819662_SM3909.docx-1-Symbols
Caption: Supplemental Material  Click here for additional data file
Genes (7): LUZP1 MTHFD1 OXCT1 PTPN21 RNF122 ST14 ZFYVE26
